Source: Rummagene, which extracts columns of genes from supplementary tables. Genes are given as human symbols even where the study used another organism, and not in the table's order.

Genes (192): ADAM17, CEP250, PSMD14, CEP70, PSMD1, HMMR, ODF2, NEK2, ANAPC11, DYNLL1, CDC25C, TRIP13, CEP78, SOX4, CNOT11, SACK1D, RDX, RAD51C, PSMB2, RB1, CDC27, FBXO5, CCND3, PSMB1, ANAPC2, FZR1, CLSPN, BUB3, CDK5RAP2, CDKN1A, YWHAG, BTG2, RBL1, PLAGL1, CEP43, TP53, CDCA5, RFWD3, CDC26, PPP2R1A, CDK2, PSMB5, PRMT2, CTDSPL, ORC1, PSMC5, E2F8, TPX2, CCND1, RAB11A, CETN2, CDK1, TPR, SLFN11, DBF4, HAUS8, MAD2L1, CDC45, MRE11, TCIM, RPS27L, ID2, NEDD1, PSME1, KIF14, EZH2, RCC2, TMEM14B, CNOT3, DBF4B, YWHAE, KANK2, FHL1, CDC25A, CASP2, ACTR1A, DTL, CNOT8, ESPL1, KNTC1, ANAPC15, CENPE, KLHL22, PSMA4, CCNE1, TICRR, CEP41, ANLN, ATAD5, PSMD13, GTSE1, CCL2, TMOD3, GEN1, CDKN1C, PSME2, SKP1, NACC2, MAPRE1, WEE1, PRKACA, TUBG1, BAX, CHEK1, XRCC3, PSMD11, DLGAP5, STXBP4, CLASP1, PLK4, UBE2C, CDKN2C, DDX3X, PKIA, BUB1B, PSMB10, RPA2, NDC80, CPAP, PSMC4, RBX1, CDC20, DCTN2, PCNA, BUB1, SPDL1, PSMA7, TAOK2, E2F4, HSP90AA1, BID, TUBA1A, RIPK1, CDC6, CTDSP2, AKT1, PSMA5, MDM2, FOXO4, PSMD3, BLM, TOPBP1, DONSON, PSMA3, CDC25B, DDB1, PCNT, ANAPC5, CDC7, RAD21, PLK1, BRCA1, ATP2B4, TFDP1, TUBA4A, PLK2, PSMB3, CDK2AP2, PSMD7, TRIAP1, MACROH2A1, NDE1, CCP110, CNOT9, PSMD10, JADE1, DCTN3, CUL3, AURKA, PSME3, TGFB1, HAUS1, E2F1, CNOT1, ANAPC7, PSMB6, HAUS5, CNOT12, SSNA1, ERCC2, CENPF, TUBB, PSMC3, CCNB1, TUBB4B, CKAP5, CNOT6, PIDD1, FOXN3, TTK, AURKB, CDKN2D
Column: jci-133-167861-s118.xlsx-Fig_2B-SYMBOL
Caption: Supporting data values

Genes (11): ATIC, GART, PFAS, ATF4, PAICS, ADSL, PRPS1, PPAT, ADSS2, JUN, MTHFD2
Column: jci-133-167861-s118.xlsx-Fig_3B-Unnamed_0
Caption: Supporting data values

Paper: PMC10617776
